Paper: PMC11922762
Gene lists read by software from the paper's tables and supplementary files (Rummagene). Names were converted to human gene symbols, whatever the organism studied; row order is not kept.

Column: 41586_2025_8585_MOESM8_ESM.xlsx-EDFig1m-Unnamed_0
Genes (8): AXIN1 CDKN1A CDKN2A CTNNB1 KRAS NOTCH1 PTEN TP53

Column: 41586_2025_8585_MOESM8_ESM.xlsx-EDFig1m-Unnamed_1
Genes (8): AXIN1 BAP1 CDKN1A CDKN2A KRAS NOTCH1 PTEN TP53
